Gene lists read by software from the paper's tables and supplementary files (Rummagene). Names were converted to human gene symbols, whatever the organism studied; row order is not kept.

Genes (1832): SHH, LIFR, CTF1, SLC33A1, ERN1, PBX1, NOB1, EDRF1, PIR, SSX2IP, PLEKHH2, RSU1, ST3GAL4, WDR44, TSPAN17, KCTD16, ARRB1, PNPO, RNF181, MYEF2, RMND1, CBFB, SNX25, ZNF462, LRRC37B, LYRM7, SHPRH, ZNF493, ZNF491, ANKRD36B, PRPF19, H4C4, LONRF1, TFAP2C, WDR43, RALY, IL23R, MIA3, CASC3, NEK10, VAPA, DPH2, H4C9, DZIP1, RNF41, STN1, TXNDC11, LRP8, ADCY1, FBXW2, TSPYL2, PARK7, F3, ING3, DCAF4, KLHL26, BEND3, KCNC4, RREB1, PRPSAP1, HPCAL4, IMMP2L, PAX9, FBXL15, PUM3, ADAM15, MAP4K4, SLC38A4, ZNF431, VWA5B1, RYBP, LUC7L2, SEC31A, STEAP3, THADA, SCMH1, ENTPD7, RASA1, AFG1L, POLR2I, PALS1, CITED4, PIWIL4, ANKRD37, C12orf56, PHACTR3, ZNF704, ELK3, ATXN7L2, KRAS, TOMM70, HERPUD1, LDAF1, VPS13D, ABHD4, MYB, GOLGA4, ATG3, BCL9, HGSNAT, CRY1, ADGRF5, SDCCAG8, IDI1, UNK, PFKM, SPAG9, REEP1, CALU, SRPRA, PRUNE2, URI1, HEMK1, ETNK2, EDARADD, CSF1, NRIP3, EXOSC2, SIGMAR1, SLC1A2, TSNARE1, MLLT10, RALGPS2, KPNB1, RFX7, CYP7A1, TTC6, CITED2, PIAS2, DOC2A, RXYLT1, BBX, EXOC8, ARFGEF2, SNAI2, GNA12, CARMIL1, THNSL1, RAB4A, PHF3, GOLIM4, CPLANE1, HYCC2, ILRUN, ZC3HAV1L, SYT17, TBC1D20, TMEM123, MTFMT, FRK, RAB11FIP3, MAPRE3, METAP2, EXOSC7, PARP8, GLYATL2, TFAP4, GPRIN3, ZSCAN2, FBXO25, AFMID, COPRS, NKX2-2, DGKE, CCNYL1, TBCK, ARSA, TTF1, ZC3H6, PPT2, ZHX1, STXBP6, ULK1, ASTN2, AGTR1, YBX3, HES1, NHLRC3, BOD1, TBX1, ZNF485, CCDC126, IPO4, WFS1, PRR12, ARK2C, TUBB6, YEATS2, CYB5A, RNF169, MFSD2A, CHKA, PDCD2L, CEP85L, ELMO1, GNE, RAP1GAP2, TMT1A, LOX, SDK2, ABCC1, SETDB1, HIF1A, DEPDC5, ZIC5, SFXN4, PKHD1, MT1E, SLC2A1, ARRB2, RIPK2, WASF2, CMAS, CRK, AREL1, ELAVL2, ABHD12, SLC16A1, PEX5, ADCY3, ZNF239, ORMDL2, TSPYL1, ACP3, SLC17A4, USP35, TMEM65, NFE2L2, MYT1, PAPPA, CCDC57, CLASP2, PDE6A, EPHA7, SLC31A2, GALNT1, ARHGEF3, PGAP6, SMOC2, GRB14, ITGA11, DBI, EIF2AK3, MCFD2, POLR3H, NDFIP2, DNAH14, FKBP5, ENTR1, FAN1, TMEM115, TBC1D8, ANXA2, SLC22A15, PPP1R12A, IGSF21, DDX50, FBXO41, SGK1, H4C8, SRRM4, XPR1, CCDC28B, CBFA2T2, LNX1, ATOH8, TEAD1, PTPN21, SPINK5, ENOSF1, LRRC1, H4C12, HERC1, SLC20A1, AKAP13, CBLL1, PPP2CB, SLC68A1, ADD2, ZC3H12C, AFTPH, SCN2A, PSD3, WDCP, TMA16, PIP4K2C, DENND4C, CMBL, DSC3, H4C11, PRKX, RIF1, MYC, SNAPC4, MTPAP, BMX, HEATR1, METTL1, KIAA0232, SMAD3, SRD5A3, PDCD4, SNX5, ZNF512, PPRC1, C5orf24, RPL22L1, DUS4L, KIAA1549, RBPJ, TRIM62, SPDEF, PREB, TRIM25, TMEM171, R3HDM2, EGLN1, ASIC3, ALOXE3, NKRF, ZIC2, ZFP90, NOP2, TMEM44, DGKH, ZDHHC6, EIF2B3, PSAT1, CCDC83, MED14, PPFIBP1, ATE1, STX12, SMPDL3B, GPR135, CDON, PBLD, TMEM25, SMOX, TNPO2, UBXN4, SWI5, ARHGEF17, UGT2B15, PCTP, CYB5R4, SI, MYL12A, TEAD4, SUCO, L3HYPDH, ZNF395, GRHL1, UPF1, GFOD2, SLC25A27, PHF12, UTP23, SLC39A7, EAF2, IRF2BP2, MAGI3, SEC61A1, DHX8, RPS6KA1, C2orf76, UBE2Z, MT1A, SMPD2, SEC24D, PRRC1, PDHA1, ABCG1, CTTNBP2, POPDC3, BKGD, PPM1A, MPP1, ZNF385A, POLG2, RRP8, MID1, AFF1, SENP6, PIK3IP1, USP24, ZFYVE27, PTPRM, ZFHX3, CSGALNACT1, CNOT6L, ZNF83, TPCN2, GAS2, VWA2, HR, CCDC110, CASP8, TTC3, SOX9, TMEM214, DCAKD, LRRC7, CNNM4, RAB8B, C14orf93, SECISBP2L, MTIF2, RFX3, SLC26A2, HMGCR, ECPAS, WIPI1, SV2B, BNC2, OGFRL1, AMIGO2, CC2D2A, HDHD3, TNFAIP3, TMEM182, SLC19A1, SERTAD3, PHTF2, PCLO, IGSF9, RESF1, IER3IP1, H4C5, ZCCHC7, ARL13B, BAZ2B, PPM1B, AKAP12, GNPNAT1, TRERF1, GPR85, RBM47, PODXL, CNN3, PSMC2, RASSF5, ZNF410, AP3S1, IRX3, BTN3A1, UNC5B, ATP1A1, OR5B21, BET1, SAMD8, SMOC1, TOR1B, ZFHX2, TCEA3, ZNF285, SHC4, C12orf76, CYTH3, WWOX, PTAR1, FARP2, DSEL, C8orf34, ENO2, IMPDH1, KLHL3, TRUB2, MALT1, RPUSD4, EPB41L4B, POGK, DHCR7, TIMCC, PHF1, EZR, NABP1, UXS1, POGLUT1, OR10H5, BID, CTSL, TADA2B, SMARCC1, MRM1, DAPK1, TOR1AIP2, CHIA, GIPC1, SLC12A8, SOX13, POLR1C, IL33, E2F5, ELF2, EPB41, LYSMD2, ZNF202, HIP1R, BAG3, ACP6, SSX3, IGF2R, FBXL4, TMEM80, HSPA5, GPHN, MSH5, SETX, SETD7, SLIT1, SEC61B, H4C15, ZNF607, TSPYL4, DCBLD1, CYBC1, TMEFF2, ABCE1, TP53INP1, PLCXD2, AMPD2, TAX1BP1, KLF4, SOS2, CLN8, RAB1A, PIGF, OCRL, KCNG1, ARMC12, FAM149A, MSRB1, GLB1L3, FZD8, PDK4, SFMBT2, CHGA, MAPKAPK3, RWDD2B, SPOUT1, SLX4IP, RIN2, C9orf72, KLB, ZNF236, ZNF121, BRINP3, CEP250, MB, DNAH5, S100P, FBXW5, REXO2, SEH1L, HIPK1, CRNKL1, SERP1, H4C16, KDSR, ZNF280C, FAM13C, RBFA, GOLGA2, KCTD1, ENOX1, PTGES, VPS13A, MAP1B, LRFN1, CIMAP3, NSDHL, PARP12, MBLAC2, ENTREP1, EVA1C, ALDH1B1, ELOC, P4HTM, TUB, PPP3CC, VPS37A, HIPK2, RAB5B, ANKS1B, BTN3A3, TCIRG1, TMTC4, NPLOC4, NCALD, RDH10, N4BP2, C2orf15, PJA2, PHF14, SLC25A36, SSTR5, EVC, PODXL2, ELOVL2, ARHGAP20, CCDC22, RALGAPB, MOGAT2, PRR7, NOC3L, URB1, AP2B1, EXPH5, GNAI2, ITPA, UBE4B, TMEM37, SAMD4A, TRIB3, CSNK1A1, GOLPH3L, MBTD1, HOXC4, FAM110B, ZFAND1, DPH1, EMB, RGMB, ZNF251, KCNC2, AZGP1, ELP2, ARGLU1, BOC, HSPG2, H4C14, THG1L, PROP1, SEC24C, ZNF652, PI15, SLC22A1, PDZD2, STC2, WNT10B, PIGZ, TCAF1, HEATR6, SLC25A12, PACSIN3, G3BP2, FOLR1, PIP4K2A, FGD4, NCAPD3, COMMD1, CST3, BAIAP2, ZC2HC1A, CNTD1, SLC39A9, ZNF750, RAB3A, RAP1A, GREB1, ZNF573, MAP2K4, ALAS1, RLIG1, PCNX4, TP53, GRHL2, ACSL3, GALNT18, SLC41A1, GLCCI1, PLCB3, GDPD1, HK2, COLEC12, PIP4K2B, GINS3, ZRANB3, ITPRIPL2, UBE3C, CDCP1, BTG2, CAMK2B, OTUD7B, PRMT6, GSE1, TRAF3IP2, ALK, B3GALNT2, NADSYN1, MYOF, ZNF234, TMEM177, SAMHD1, SLC10A5, GPCPD1, VPS18, CCDC88C, RHOB, DSG2, ARHGAP26, SMARCA2, E2F3, DTX3L, PRKAA2, GMPPA, CHMP4C, HTRA2, WDR36, CMTR2, SSR3, SOCS2, GULP1, NBL1, NRBF2, PRKD1, STEAP1, FAS, TCEANC2, PREP, C1orf21, GPR160, CPPED1, SRD5A1, MAN2A1, SELENOS, BCL7B, FOXA1, TBCB, FAM216A, GARRE1, GNL3, EPN2, VPS26B, TIGD1, SMG9, CYFIP2, SLC60A1, LCORL, NLN, TDRD1, WASHC4, PNPLA8, THUMPD2, SPRTN, PTCH1, WDR1, SFTPA2, FOLH1, PCID2, HSPA12B, GSKIP, CD52, DNAJB11, CLDN8, B3GALT2, CASKIN1, TTC27, FBXL7, STIM1, C1QTNF3, RANBP10, ZMIZ1, CYB5R5, COQ10B, TPD52, MFHAS1, SLC25A43, AP4E1, KRT73, TBKBP1, PAFAH1B2, IQSEC1, NAV3, PACSIN1, TAOK3, MAK16, SNTB2, CDH7, MTAP, SH3RF1, CEP57, SURF4, CAP1, GLMN, MAP3K5, CACNA1D, BROX, PACS1, EML6, DNAJB1, TMEM50B, MBOAT2, PARD3B, ST3GAL3, ZSCAN23, GK5, YTHDC1, BHLHE41, GLIS3, UBN2, MTRR, SLC31A1, TAP1, JMJD6, CRY2, COLGALT1, SLC1A1, SLC4A10, RAB27B, P4HA2, MERTK, CIAO2A, EXT1, SMARCAD1, TUBGCP4, PCSK7, TNFRSF10A, MLPH, P2RY1, PPP1R2, HEMK2, UNC93B1, MRI1, TRIP12, MACIR, TLCD4, GAS2L1, AMBRA1, LGMN, ORM2, DDI2, ATP2B1, KLHL21, NEURL1, POLR1A, EFNA1, MYO6, GRAMD2A, ENTPD6, RASAL2, SNAP91, PPP2R5B, CX3CL1, DRC3, PHF23, SLC26A11, PHACTR2, CANT1, LMO7, WDR45B, ZNRF3, AK5, RASSF10, ZNF57, TUBA3E, ZNF600, ADAM10, SLC30A4, POLR1B, DNAJC3, POU5F1, FHIP2A, ANKRD46, TARBP1, NETO1, SERPINB6, IHH, PEX2, CRAMP1, GSAP, PTGER2, OSBPL11, CST1, ATP7B, ERRFI1, CBX4, SPAG4, STEAP4, SH3TC1, UTP18, KCNH2, TWSG1, CHL1, PDCD11, MAN1C1, ZBTB16, PPP2R5A, PHF8, SAMD13, RASSF8, SSBP3, MRFAP1, BAHD1, TAF5L, TYSND1, NR1D1, DPY19L2, FLVCR1, OCEL1, TSPAN13, IRAK1, CYP3A43, ITPR2, NEK9, GYG1, KCNJ11, PHGDH, ZNF827, VPS4A, SELENOK, MYCL, USB1, ADARB2, SEC13, UNG, KLHDC8A, MRPS26, ZBTB40, TCAIM, TNFRSF21, MYSM1, STX5, DNM2, ATP11B, MDN1, SPTBN1, ZNF611, GNAQ, CEP290, GNAO1, PXN, MET, QTRT2, PPAT, ABTB2, SMYD5, PMS2, RNF144B, DAPK2, ANAPC1, KCNMB2, FAM114A2, POLR1D, GJB6, SND1, ZNF624, GPRC5B, PGM3, ATP6V1C1, PPP1R15B, SLC71A2, PKP2, GLS2, IGF1, GPR149, GTPBP3, RAD50, SKIL, KIF5A, ABCA1, ABAT, ARHGEF28, ACSL1, CHAC2, PIEZO1, NPY, OTULIN, STAMBPL1, CAPN5, RNF135, PELI1, INIP, GNG12, MYLK, AP1G1, RBMS3, B4GALT3, METAP1D, SEC23IP, TET1, PSD, NBEA, RPAP2, SLC15A2, RHPN2, WWC3, FAM185A, GDPD5, RGS17, SFXN5, ANKRD13A, DUS2, WDR77, SPIN3, GRHL3, TMEM131, HIPK3, ZBTB7C, NAPG, HEXIM1, CCDC186, RASD1, TMEM39A, TDP1, ZFYVE9, SGF29, SLC46A1, EEIG2, GOLPH3, NLGN1, CYSTM1, ADRA2A, FA2H, RHOU, AAMDC, ZNF146, TOM1L2, ETAA1, CRTAC1, FCHO2, GEMIN4, TP53I11, KLF15, TRIM66, RPS6KC1, TFEB, CARM1, NEBL, ANKRD18B, KIR3DL2, TAMM41, FAM107B, TOX, EGFR, MPHOSPH10, KLHL8, DTD2, H4C6, SLC16A14, TP53INP2, ZNF75A, GOLGB1, UNC119B, ERBIN, EDA, LARP1, TGFBRAP1, DMXL1, FHIP1A, MICAL2, ZNF385B, CCDC82, LARP4B, NDRG4, CA12, BFSP1, NUCLEOLIN, NRXN2, WDR19, SCRT1, PRKAB2, SALL2, ZNF33B, FOXN2, ZNF546, LINGO1, RRP9, ELL, RAPGEFL1, STARD13, CNNM1, WASHC3, AUTS2, NAPEPLD, TMCC3, TNIK, MTMR9, ATF7IP, CREB3, AHNAK2, DIPK1A, CDK14, IQGAP1, BTBD2, SLC4A8, ZDHHC16, INTS6, SUMF1, UBP1, DAPK3, AGR2, NFE2L3, TESC, VSIG10, TRMT1, SLC29A1, CAPZB, LRIG2, COA6, GRSF1, SLC25A19, TRAM1, ELOVL7, VPS9D1, POPDC1, KRT8, FZD5, CDH10, ATG13, FBXO42, BLOC1S6, CCDC14, FOXP1, MORC4, TIPARP, KICS2, ZNF280D, DYNLL2, MINK1, WDR12, BAZ1A, PSPH, EML5, CASD1, RHOH, ADAT2, CC2D1B, ADAM7, PEA15, PTCD2, MTMR2, ACBD3, RTL6, ACCSL, ZPBP2, CTBP1, USP38, MSI2, AFAP1, RNF44, CASP2, RBFOX2, ENAH, GIT1, ABCB8, ANKRD11, SLC7A1, ABCA5, LRRC8A, INPPL1, TASOR, CBR4, KCNN3, MAPK7, KRT72, CYP1A1, INVS, FBXW8, PSENEN, RAD51D, ZNF33A, FHOD3, SCUBE1, SSH2, RAB5IF, RUFY3, CDH3, EPHB4, DNAJA4, FNBP1L, SMARCA1, SINHCAF, DCAF17, B4GALT4, WHRN, GNG5, PGAP2, LRRFIP2, KTN1, MRFAP1L1, EIF2AK2, ZC3H4, GEMIN5, ANKRD36, LRPAP1, PHLDB2, MTR, NUS1, NIPSNAP3B, ZNF518B, RAI14, DDN, PIP4P1, CES4A, NFIX, RHBDD2, GOLGA7B, CTTN, ZC3H8, TMOD3, DACT2, C17orf75, GADD45G, CYP4F12, VCL, KRT79, KIAA1191, ARFGEF3, MRNIP, PUS7, TAOK2, NUP93, KCTD3, SETMAR, ELL2, ELOVL1, GSTA4, HNMT, SLC13A2, THYN1, TUT7, ZNF782, CEBPD, PLPPR4, PKDCC, KIF16B, NIPAL2, RRS1, CLEC16A, TPCN1, ZNF680, RILPL1, JAG2, B3GNT2, CABLES1, ATG4B, TBC1D5, DIS3L, NAA16, TRIB1, TAS2R5, PXK, ZNF195, ATG2B, UTP25, WDR35, TOP6BL, INPP5J, TMEM131L, RAI2, RSAD1, HSPA13, DDX31, PITPNM3, CEBPZ, SMURF1, CARS2, ACVR1, DIMT1, ITGB1, DDX24, FAM117B, KIAA1958, UACA, OSGEPL1, SCAMP5, IL20RA, PPP1R9A, GMPPB, SPTLC3, MYO3B, DUSP5, TMEM11, C8orf33, TLK1, HNRNPDL, KSR2, WDR27, GALNT10, H4C3, PPFIA2, TESK2, MFSD6, ERI3, ST3GAL1, FASTKD1, HOOK3, SEC23A, EFCAB11, CYP2U1, PKN1, LNPEP, AKAP17A, USP33, INTS13, SIK2, ENPP3, ZNF581, ADH1C, H4C13, TMEM116, COQ8A, ASPH, BCAM, SCYL1, SEZ6, NAPA, PPL, CWH43, DEPDC4, MAST3, APPL1, WDR3, ZBED3, DAGLA, IMP4, FAXC, DDX54, PARP3, GART, SLC41A2, ATP6V1G1, GAPVD1, ALKBH2, PREPL, DKC1, SSR1, ZNF703, PILRB, SIRT3, MRPL58, AR, USP36, PARVB, GBA2, WWC1, TMEM109, NACC2, SCML1, EFR3A, SHOC2, AK2, PPP1CB, WDR89, DENND5A, EMILIN3, DGAT2, PGF, RABGAP1L, DERL2, MIPOL1, FAM135B, CREM, TNS3, NLE1, GOLGA5, CDH26, SHROOM3, BMP2K, B4GALNT3, SCFD2, OR4C11, UBE2G2, IPMK, ATP10A, TLN1, ACAA1, LYRM1, EIF4EBP2, MGAT4B, TANGO6, AMER1, ANKRD50, PPM1E, ITFG2, SLC22A3, RPGRIP1L, DMXL2, RMC1, DNM1, STT3A, EYA3, VPS36, KRABD4, SLC22A5, PARVA, NAT10, EDC3, ITPR3, WDR59, MYBBP1A, MSMO1, PDE2A, TRMT10B, ZNF248, HBEGF, ALDH1A3, MAML3, ARCN1, CCNG2, MUC13, USP45, GTF2H1, RHAG, LIPG, PDF, AASS, DNAJB5, CD47, NXPE3, CEP68, RALGDS, LPXN, THRA, CSNK1E, ANGEL1, SYTL2, ZNF341, AMACR, MAPKAPK5, SKAP2, IRX4, COPG1, MT1G, MRPL30, KLHL2, NDEL1, LRIG3, EDEM1, METTL8, RIPOR1, MAP1LC3B, HEBP1, RYR3, LRRC46, LYSMD3, WDR74, PRXL2C, EFCAB12, CCDC78, NFKBIA, GCNT1, H4C1, TNFRSF10B, MME, KCTD7, ZNF382, PDZRN3, SLC7A14, LSS, NFU1, COG8, IRAK1BP1, RAPGEF5, AATF, ZNF618, PRKAG2, TRIM35, KDM4B, ARHGAP28, TRMT5, PTMS, ADH1B, IWS1, FLRT1, TG, LYN, CPEB4, EGFL8, NDUFAF6, LIAS, SYVN1, TLCD5, KRT18, TRAPPC10, MAP3K12, RBM10, PATZ1, ZDHHC9, RAD54B, CCT6B, GBF1, VEGFB, MORF4L2, MUC20, NFKB1, ARF4, MLXIP, MTX3, PCMTD2, SETD3, A1CF, AMOTL1, ZNF667, UBE3D, GNPAT, CDNF, ATP1B1, ADGRL1, PDLIM1, GPAT4, POLR3E, WDR17, TSC22D1, PAK1, PER1, SOBP, MPV17L, CDK16, STYX, GOT1, OSGIN2, ALDH5A1, FAM47E, NR1D2, PPP4R3A, ZNF740, MAPRE1, NEDD9, ZNF25, SOX5, TPP2, NCS1, GORASP1, NPHP4, SULT1A1, SLC35D4, COPB2, HPS4, ZNF765, SURF2, WNT2B, BYSL, TMEM63C, TRMT13, INKA2, NCOA1, ZNF391, SORBS1, KLHL29, LARGE1, MS4A8, TSEN2, RETREG1, DIAPH2, GPT2, CCNH, TXLNG, SP3, ANKRD16, MICU2, TACC2, PCED1B, FUT4, ACOT9, TMED9, C9orf152, LETM2, CDHR1, FAM81A, SLAIN1, LDLR, ENPP1, AP1S3, POLR3C, ECI2, ADGRG2, KLHL36, ZNF84, PIK3R1, SASH1, UBQLN1, ITPRIP, DHX38, PTPN1, REL, TMF1, H4C2, GTPBP2, WDFY2, HNF4G, NVL, SUMF2, ESYT1, SYT2, PLA2G4E, CHPF2, POLR3K, MPP7, ATM, RNF14, BCL11A, ANKRD26, GARNL3, NAA25, WDR4, KIR3DL1, FZD3, ZBTB7B, CDC50B, GALT, CDC42SE2, RBBP7, ACAD8, LYPLAL1, SH3KBP1, NEFL, ZNF503, KIAA0408, PRMT3, LAMB1, ATP8A1, PFKFB2, EHD4, FBXL3, CAMK2G, USP18, RMI1, IL17RD, AIDA, FTO, MTCL1, SPON2, MAP4, BICD1, NSUN6, CSNK1D, CTDP1, B3GAT1, THSD7A, CAMLG, CYP39A1, MAP2, EIF2AK4, EML1, STXBP5L, RALBP1, SEC14L1, SLC16A6, PCSK6, SLC25A26, DYNLT1, KCTD15, TMEM263, CYTH1, APPBP2, NAV1, BIVM, NOLC1, CSK, SMAD1, MIGA2, HMGXB3, SIN3B, SAP130, RAB11FIP1, CREB3L2, SPCS3, RAB30, USP25, BCL2L1, MEX3B, FNDC3B, CDV3, SEC16A, AGPS, FAM171B, NSMF, PLP1, ABHD6, TAF4B, MLLT6, MEGF9, PPP6R3, ZCCHC4, AP1AR, ZNF141, KRT4, ZC3H7A, DACH1, KLC2, ENTPD4, PABPC4, ALG2, AFF4, TIAM2, PRKCZ, MTM1, LDB1, NAGK, CLDN12, TRNT1, DFFB, FICD, DIXDC1, RPS6KA4, ZNF813, DNASE2B, LRCH1, DLX2, MFSD11, UBAP2, COPB1, ARHGEF2, MAGED1, CDK2AP2, RCC2, ARHGEF9, ABCC8, CORO2B, KCNQ4, TMOD2, MBOAT1, FKTN, PYGB, MAOA, RTCB, ATIC, WASF1, PHKA1, NPEPPS, JAM3, LRIG1, XPO5, SLFN5, LPL, MINDY2, CNDP2, MYO1E, BCO1, EEF2K, NIFK, SYCP2, PIP5K1A, DDX21, B2M, VPS37B, PLCB4, DNAJB9, ENTREP3, ZNF18, BSPRY, ZNF383, EFNB2, SLC6A6, ZHX3, EXOSC5, NOP58, BCAR3, UTRN, NEK8, RHOBTB2, ADGRF1, SESN3, PCYOX1, SWT1, KLHL23, ANKRD13B, FAM199X, ZNF189, NUDT16, UROS, C8orf76, KIFBP, GIT2, SLC27A2, ZFP64, PDSS2, KCNJ3, SMCHD1, FYRD1, CCDC50, FYB2, NRXN3, NUAK2, PALB2, PGC, XYLB, ATP23, CES2, ARSD, SPRYD7, MPZL1, EML4, RHOBTB3, BHLHA15, STYK1, NR2C2AP, ROR1, CUTC, CAMKV, GLS, TARS3, KDM7A, DEPDC7, CEP95, HERC3, UCK1, MYO9B, PSMD8, PTEN, GORASP2, GLDC, FGFRL1, PRMT2IP, AFF3, AQP3, GLYATL1, NAALADL2, LDLRAD4, WNT7B, FBXO21, SHC1, LRRC58, ST6GALNAC1, P2RX5, JKAMP, NTPCR, FEZ2, BMAL1, SEC24A, ACOX3, SPTSSB, GPR153, PIK3C2A, SLC7A5, PAG1, SMAGP, HRH3, CLK3
Column: HUMU-37-52-s002.xlsx-Supp_Table_S1-Gene
Caption: Table s1  Click here for additional data file

Paper: PMC4715509
